Paper: PMC8558346
Source: Rummagene, which extracts columns of genes from supplementary tables. Genes are given as human symbols even where the study used another organism, and not in the table's order.

Column: fcvm-08-702560.nxml--Unnamed_1
Caption: the left ventricle either in isolation or as the main feature of the disease (**Table 1**)  List of arrhythmogenic cardiomyopathy-causing genes and the main characteristics of their phenotypeJUPDSPPKP2DSG2DSC2TGFB3TMEM43TTNDESFLNCLMNAPLNCTNNA3CDH2SCN5ARBM20LDB3TJP1
Genes (18): DSP, TGFB3, DES, JUP, SCN5A, PKP2, DSC2, CTNNA3, RBM20, FLNC, TMEM43, TJP1, CDH2, TTN, LDB3, LMNA, PLN, DSG2
